Paper: PMC9986065
Source: Rummagene, which extracts columns of genes from supplementary tables. Genes are given as human symbols even where the study used another organism, and not in the table's order.

Column: CAS-114-1015-s007.xlsx-FreqGene_all-Unnamed_1
Caption: extracted for each cancer type and their relevance to life outcomes was evaluated (Table **S3**)  Table S3  Click here for additional data file
Genes (115): AKT1, AKT2, AKT3, ALK, AMER1, APC, AR, ARID1A, ASXL1, ATM, ATRX, AURKA, AXIN1, AXL, BAP1, BCL2L1, BCL6, BCOR, BCORL1, BRAF, BRCA1, BRCA2, BRD4, CARD11, CASP8, CCND1, CCND2, CCND3, CCNE1, CDH1, CDK12, CDK4, CDK6, CDK8, CDKN1A, CDKN1B, CDKN2A, CDKN2B, CDKN2C, CREBBP, CTCF, CTNNB1, DDR2, DNMT3A, EGFR, EP300, ERBB2, ERBB3, ESR1, FBXW7, FGF19, FGFR1, FGFR2, FGFR3, FLT3, GATA3, GNAS, HRAS, IDH1, IKBKE, JAK1, JAK2, JAK3, KDM5A, KDM6A, KEAP1, KMT2D, KRAS, MAP2K4, MAPK1, MCL1, MDM2, MDM4, MED12, MET, MYC, NF1, NFE2L2, NFKBIA, NKX2-1, NOTCH1, NRAS, PBRM1, PDGFRA, PDGFRB, PIK3CA, PIK3CB, PIK3R1, PPP2R1A, PTCH1, PTEN, RAC1, RAD51B, RAF1, RB1, RBM10, RICTOR, RNF43, SF3B1, SMAD2, SMAD4, SMARCA4, SMO, SOX9, SPEN, SPOP, SRC, STAG2, STK11, TERT, TET2, TGFBR2, TP53, TSC1, VEGFA
